Gene lists read by software from the paper's tables and supplementary files (Rummagene). Names were converted to human gene symbols, whatever the organism studied; row order is not kept.

Genes (100): AATF, ACAN, ADAM10, ADAM9, ADAP1, AIFM1, AKR1A1, ALG5, ANGEL2, ARF4, CA14, CBS, CCN2, CCNB2, CDS2, CHD1, CHPF2, CNOT10, CNOT6L, COG1, COG4, CPN1, CPT1A, CSRNP3, CTSZ, DDX42, DIMT1, DLG1, DNAJC9, DNER, DROSHA, EDAR, ELAPOR1, FBLN1, FGA, GABRB3, GNS, GOLM2, GXYLT1, HNRNPR, IL2RG, INHA, ITIH2, KCNH8, KDM2B, KMT5A, LCMT1, LRRC38, MATN1, MCOLN2, MEGF10, METTL13, MMP15, MSH6, MTREX, MYSM1, NAA15, NAPEPLD, NF2, NOP16, ODF2, OGFOD1, PDHB, PGP, PIGS, PLAA, PLCG2, PON2, PPM1F, PRICKLE2, PRRG1, PTPRF, PUM3, RHOT2, RNLS, SALL4, SCARB1, SCARB2, SDE2, SEL1L, SLC30A7, SLC7A5, SOCS1, SPATA2, SPATA20, SPG11, SPR, SRGAP2, STIM1, STS, TBC1D4, THUMPD3, TMCC2, TRNT1, TSPAN7, TWSG1, UTP14A, VIM, ZC3H6, ZMAT4
Column: 41586_2021_3198_MOESM12_ESM.xlsx-pos_selected_genes-Unnamed_1
Caption: Positive selection analysis uncovered 25**9**  List of genes under positive selection in model 1 and model 2 and functional clustering. The spreadsheet has the following sections: (1) Positively selected genes in the lungfish genome (model 1) and in the common lineage of lungfish and tetrapods (model2). (2) Functional clustering by the DAVID and Ingenuitiy software for genes identified for model 1. (3) Functional clustering by the DAVID and Ingenuitiy software for genes identified for model 2

Genes (162): AAMP, AASDH, ADAMTS16, ADAP1, AFAP1L2, AFG2A, ANAPC2, ANXA1, ANXA11, APBA1, APEH, AQP12B, ASNSD1, B3GNT4, B4GALT3, BCL9, BLMH, BRINP3, C2CD2, C2orf69, C3, CA14, CASC3, CASKIN1, CCDC18, CCN2, CDC25A, CDK2, CEMIP2, CHAF1A, COL4A6, CP, CTSO, DAG1, DCLRE1C, DCN, DNER, DUSP16, ELAPOR1, ENKUR, ENPP4, EPS15L1, EVI5, EZH2, F7, FAM3A, FBH1, FBXO8, FDFT1, FGL1, FREM1, FUBP3, GAL3ST1, GBF1, GGH, GRB10, GSR, GTSE1, HABP2, HDAC5, HDX, IL2RG, INHA, IRF2, ISG20L2, ITIH2, KMT2E, LACC1, LATS1, LIFR, LIPT1, LMF2, LRRC34, LRRC45, MAD2L1, MAN1A1, MAP3K4, MARCHF7, MASTL, MEGF10, MRC1, MRPS27, MSH6, MTMR9, MYF6, NBR1, NCOR1, NHLRC3, NICN1, NSRP1, NTRK2, NUDC, OBI1, ODF2, PAG1, PCIF1, PIGS, PLCG2, PLCXD1, PLEKHM3, PLK2, PPA1, PPM1K, PPP1R12A, PPP1R16B, PSAT1, PTAR1, PTH1R, PTPRF, PTRH2, PYROXD2, RAB8A, RECQL, RHAG, RILPL1, ROCK1, ROR2, RRN3, SBF2, SDCBP, SEC23IP, SETX, SGK3, SH3KBP1, SHTN1, SLAIN2, SLC24A4, SLC2A6, SLC30A1, SLC45A1, SMG7, SNAPC1, SOAT1, SPATA20, SRGAP2, STIM1, STXBP1, SVIL, SYNRG, TFR2, THBS2, TMEM181, TMEM63A, TOPORS, TRIM9, TRIP11, TRNT1, TXNDC11, TXNDC16, UACA, UBE3C, UNC93A, USP10, USP36, UTP14A, VIPAS39, WWC3, ZFYVE1, ZNF518A, ZNF592, ZNF652, ZNF704
Column: 41586_2021_3198_MOESM12_ESM.xlsx-pos_selected_genes-Unnamed_5

Genes (62): ABCA2, ABCG2, ADCY6, AKR1D1, ANKRD29, ASTL, ATP8B2, BCAN, BCAS1, CD163L1, DMBT1, DNAH3, DNAH9, DOCK1, EPHB2, F13B, FLNC, FMN2, GBP2, GRN, H2AC1, HNRNPL, KCNA4, KIF20A, KIF20B, KLHL2, KRT17, KRT7, LRP1B, MAP4K5, MARCO, MASP1, MYH11, MYO18B, MYO1G, NACA, NLRP1, NMRAL1, NR1I3, NXF1, P2RX7, PCBP3, PCDH10, PCDHGB2, PRSS36, PSAP, PTPRH, RBM4B, SCUBE2, SEMA7A, SPEGNB, SPNS1, TAP2, TRIM27, UBC, VWF, ZBED5, ZGRF1, ZNF414, ZNF646, ZP1, ZP3
Column: 41586_2021_3198_MOESM14_ESM.xlsx-lungfish-Unnamed_14
Caption: Information, Supplementary Table 9. We compared these rate dynamics (16,471 gene families) (Supplementary Tables 10,**11**)  Gene family dynamics in lungfish and other vertebrates. The spreadsheet has the following sections: (1) Gene families that were significantly (p<0.01) expanded or contracted in the lungfish branch. (2) Gene families that were significantly (p<0.01) expanded or contracted on ancestral and terminal branches in 10 vertebrate species

Genes (241): A2M, A4GNT, ABCA2, ABCG2, ABO, ACHE, ACR, ADAM9, ADCY6, ADGRE3, ADH5, AKR1D1, ALCAM, ALOXE3, ANKRD26, ANKRD29, APOBEC3B, APOL6, AQP8, ARHGAP11A, ASIC1, ASTL, ATP13A3, ATP13A4, ATP1A3, ATP6V1G2, ATP8B2, B3GNT6, BCAN, BCAS1, BTN1A1, CABP5, CACNA1A, CAPN11, CASR, CCDC51, CCL8, CCR5, CD163, CD163L1, CD209, CD300LG, CD40LG, CD69, CEACAM5, CFD, CFH, CGGBP1, CLDN7, CNOT3, COL4A4, COL5A1, COX8A, CPAMD8, CST3, CTSE, CTSS, CXCR3, CYP2J2, CYP4F22, DDX39B, DHRS4, DHX16, DMBT1, DNAH3, DNAH9, DNHD1, DOCK1, EPHA7, EPHB2, EPPIN, ESX1, F13B, FAM135B, FCGBP, FCRL3, FLNC, FMN2, FOXD4, FTMT, FUT2, FUT4, FXYD3, GBP2, GGT1, GIMAP7, GLIPR1L2, GOLGA2, GPR17, GPR4, GPRASP1, GRN, GSTT1, GTF2IRD2, H1-5, H2AC1, HARBI1, HBB, HEPACAM2, HMCN1, HNRNPC, HNRNPL, HRH3, HTR3A, IFI44L, IFIT5, IRGC, JRKL, KCNA4, KIAA1586, KIF20A, KIF20B, KLHL2, KRT17, KRT7, LGALS3, LIMS2, LIPA, LRP1B, LSM4, LY6G5B, LY75, LYZ, MAGEE1, MANBAL, MAP4K5, MARCO, MASP1, MESP1, MIA3, MMP14, MROH7, MSH4, MUC21, MUC3B, MUC5B, MUC6, MYH11, MYO18B, MYO1G, MYO3A, NACA, NANOS3, NCR3LG1, NECTIN1, NEU3, NLRC3, NLRP1, NMRAL1, NOP58, NOTCH2, NR1I3, NXF1, NXPE1, NXPE3, OTOP3, OVCH1, P2RX7, PARP14, PBLD, PBX1, PCBP3, PCDH10, PCDHGB2, PEX5, PGBD4, PIM1, PIM3, PLAAT4, POTEE, POU5F1, PPIA, PPT1, PRKCD, PRRC2B, PRSS36, PSAP, PSMB11, PTPRH, RAI1, RANBP2, RBM4B, RDH13, RDH16, RNF112, RPLP0, RPS9, S100A1, SBK1, SCUBE2, SEMA7A, SERPINA1, SERPINC1, SFTPD, SIGLEC12, SLC18A1, SLC22A14, SLC3A2, SLC8A1, SPAG4, SPDYE3, SPEGNB, SPINK2, SPNS1, STOM, SUGP2, TAP2, TAPBPL, TCF19, TECR, TGM1, TGM3, TIGD6, TLR3, TM4SF5, TMT1A, TNIK, TNXB, TRIM25, TRIM27, TRIM34, TRIM39, TSPYL1, TUBB3, UBC, UGT2A1, UGT2B17, UMODL1, UPK3B, USP51, VN1R2, VWF, YBX1, ZBED5, ZBED6, ZGRF1, ZMYM1, ZNF414, ZNF646, ZP1, ZP3
Column: 41586_2021_3198_MOESM14_ESM.xlsx-all-Unnamed_13

Paper: PMC7875771
